Source: Rummagene, which extracts columns of genes from supplementary tables. Genes are given as human symbols even where the study used another organism, and not in the table's order.

Genes (75): ARID3A, ATF1, ATF2, ATF3, BATF, CEBPB, CEBPD, CREB1, CTCF, CTCFL, E2F1, E2F4, E2F6, EBF1, EGR1, ELF1, ESRRA, ETS1, FLI1, FOS, FOSL1, FOXA1, FOXA2, GABPA, GATA1, GATA2, GATA3, GTF2B, HNF4G, IRF1, JUN, JUND, KDM5B, MAX, MAZ, MXI1, MYB, MYC, MYOD1, NFE2, NFIC, NFYA, NFYB, NRF1, PAX5, PBX3, PRDM1, RELA, REST, RFX5, RUNX3, SETDB1, SIX5, SP1, SP2, SP4, SPI1, SRF, STAT1, STAT3, TAL1, TBP, TCF12, TCF3, TEAD4, TFAP2A, TFAP2C, USF1, USF2, YY1, ZBTB7A, ZEB1, ZNF143, ZNF263, ZNF384
Column: Table2.XLSX-jVenn_tf-Transcription_Factor_Name
Caption: Click here for additional data file

Genes (25): COX7A2, MRPL11, MRPL34, MRPL35, MRPL46, MRPL49, MRPS12, MRPS14, MRPS27, MRPS31, NDUFA2, NDUFA6, NDUFA9, NDUFAB1, NDUFB10, NDUFB3, NDUFB5, NDUFB8, PDHB, PMPCB, SDHC, SLC25A3, SUCLA2, SUCLG1, UQCRC2
Column: DataSheet1.CSV--Key_Gene_Name; fgene-13-975886.nxml--Key_gene
Caption: Click here for additional data file

Genes (21): COX7A2, MRPL11, MRPL34, MRPL35, MRPL46, MRPL49, MRPS12, MRPS14, MRPS27, NDUFA2, NDUFA6, NDUFAB1, NDUFB10, NDUFB3, NDUFB5, PDHB, SDHC, SLC25A3, SUCLA2, SUCLG1, UQCRC2
Column: DataSheet2.CSV--Key_Gene
Caption: Click here for additional data file

Genes (110): ARID3A, ATF1, ATF2, ATF3, ATP8A2, BATF, CEBPB, CEBPD, COX7A2, CREB1, CTCF, CTCFL, E2F1, E2F4, E2F6, EBF1, EGR1, ELF1, ESRRA, ETS1, FLI1, FOS, FOSL1, FOXA1, FOXA2, GABPA, GATA1, GATA2, GATA3, GTF2B, HNF4G, HP, IFNG, IRF1, JUN, JUND, KDM5B, MAX, MAZ, MMP12, MRPL11, MRPL34, MRPL35, MRPL46, MRPL49, MRPS12, MRPS14, MRPS27, MRPS31, MTR, MXI1, MYB, MYC, MYOD1, NAMPT, NDUFA2, NDUFA6, NDUFA9, NDUFAB1, NDUFB10, NDUFB3, NDUFB5, NDUFB8, NFE2, NFIC, NFYA, NFYB, NRF1, PAX5, PBX3, PDHB, PMPCB, PRDM1, PRPF6, RELA, REST, RFX5, ROS1, RUNX3, SDHC, SETDB1, SIRT1, SIX5, SLC25A3, SP1, SP2, SP4, SPI1, SRF, STAT1, STAT3, SUCLA2, SUCLG1, TAL1, TBP, TCF12, TCF3, TEAD4, TF, TFAP2A, TFAP2C, UQCRC2, USF1, USF2, YY1, ZBTB7A, ZEB1, ZNF143, ZNF263, ZNF384
Column: DataSheet3.CSV--Abbreviation
Caption: Click here for additional data file

Paper: PMC9510666
